Gene lists read by software from the paper's tables and supplementary files (Rummagene). Names were converted to human gene symbols, whatever the organism studied; row order is not kept.

Genes (6): CD36, GP2, GP5, GP6, GP9, GTPBP1
Column: 12875_2022_Article_1718.nxml--Participant_no
Caption: was 38–68 years (mean 54), and the seniority in practice varied between one and 3**1**  Characteristics of participantsGP1GP2GP3GP4GP5GP6GP7GP8GP9

Paper: PMC9060847
